Paper: PMC7369085
Gene lists read by software from the paper's tables and supplementary files (Rummagene). Names were converted to human gene symbols, whatever the organism studied; row order is not kept.

Column: jad-75-jad200207-s002.xlsx-Suppl_Table_1-Unnamed_2
Caption: A list of 40 human AD-relevant microglial proteins (**Supplementary Table 1**)  Supplementary Tables  Click here for additional data file
Genes (40): P2RY12, CD68, ITGAM, MMP9, TREM2, CX3CR1, IDE, SIRPA, C5AR1, GRN, MME, IL6, C3, P2RX4, TNF, IL1B, CTSD, ITGAX, TNFRSF1B, CD47, AIF1, IFNG, TNFRSF1A, PTPRC, LPL, CX3CL1, RIPK1, CD200, CD74, P2RY6, CD200R1, CST7, TYROBP, CLEC7A, CD33, B2M, CD22, CSF1R, C1QA, TMEM119

Column: jad-75-jad200207-s002.xlsx-Suppl_Table_4-Unnamed_2
Caption: A list of 40 human AD-relevant microglial proteins (**Supplementary Table 1**)  Supplementary Tables  Click here for additional data file
Genes (499): DCTN5, MID1IP1, RBM4B, GATAD2A, AKT1, ARHGEF18, LBR, TMEM123, ABLIM1, NABP2, ITPR3, DIP2C, MAP3K20, C1QTNF5, SLMAP, MLLT6, AIP, NAP1L4, GIMAP7, ENAH, WNK1, STARD10, SSH2, CYTH1, ADAMTS1, PDGFRB, ELOVL1, HIP1, AK2, CHD9, LZTS2, ZBTB20, MGST2, RXRA, SLC27A6, GAS6, CCDC120, STX16, TGFBR3, EPB41L5, CNKSR3, GAB2, CHST3, HSP90AA1, RHOG, UIMC1, PIP4K2A, MORC2, PIGA, NFKB1, COLEC12, BAG3, ZNF319, SPEN, RAF1, MECOM, POGK, PLD2, BBX, ZNFX1, MAPKAPK2, GRAMD2B, PTPN23, RNASEH1, PPP6R3, ASCL1, YAP1, KLHL21, MON1B, KIF13B, ZMPSTE24, LRRC1, ANKRD40, DLL1, CDR2L, ARIH2, PLXNB1, STARD13, DDX39A, DUSP1, SGK1, QKI, ID3, OXSR1, CYP27A1, SLC6A12, AHNAK, BSG, PTTG1IP, ZNF22, DENND5A, FGR, ZFYVE26, ITGB2, SETD2, PARP9, PACS2, SMAD5, FOXO3, ZNF615, GNG7, LRRFIP2, IPO8, CDH19, PHACTR4, BAZ2B, ZIC2, DDIT4L, SALL2, RASSF2, CLK1, LEF1, HERPUD1, MBD6, MAF1, TCF12, JUP, SUPT6H, DDX23, CEP135, PCF11, ABL1, LTBP3, GNB3, EP300, NPC2, ARRDC2, DVL3, MAPRE1, COMMD7, UNG, TMEM87A, FRMD8, DCAF7, EMP3, SEC24C, EDC3, ESRRA, DDR1, LLGL1, FKBP5, ZDHHC11, STAT5B, ACIN1, RAB5B, CLCA4, CNOT6, IVNS1ABP, ABHD4, HSPA2, CADM4, CREBBP, CHD4, SPP1, LHFPL2, FANCE, TJP2, LIFR, TMCC2, QDPR, FSTL1, NELFCD, FMNL2, RERE, CA2, CREB3L2, ZNF621, EFHD1, SLC14A1, TAF4, ARHGEF6, PHF21A, ARID1A, CTDSP2, PPP2R2A, IL13RA1, SLC39A1, ANKS1A, KANK1, BCAR3, CLDN12, TACC1, ETS1, SPR, CDK2AP2, RFX1, ADARB2, COBLL1, SERBP1, PRPSAP1, TJP1, PIGM, PHF2, MIS12, HBP1, E2F6, VAMP3, TNFRSF1A, RYK, LAMP2, LITAF, LGALS3BP, IFI16, SLC6A9, GLTP, SLC35C1, EXOSC7, IKBKB, CHD1, MYOT, LTBR, ZNF395, PLEKHF1, ARHGAP17, VEZF1, SOX13, PNPLA2, MKLN1, KLF15, PPFIA1, PARP4, SLC44A1, WASF2, RFNG, NFE2L2, ZNF609, PHB1, CEMIP2, TAX1BP3, ZNF398, ANLN, RAB3GAP1, SMARCC1, TFIP11, TRIM8, PBX3, DLST, BCL2L1, ZHX1, MAN2A1, LRATD2, CRB2, COLGALT1, RRAGC, CDC42BPB, HDGF, RAI14, NECAP2, SMAD4, RCC2, KLHL5, FRAT2, RNF144A, YIPF6, RAB10, IGF2R, MAFB, SPAG9, RBM17, FXR1, ARHGEF10, SLC39A11, TBC1D14, DNALI1, DIP2B, RICTOR, SLCO2B1, C1QC, TPR, STX10, DPYSL2, EIF4G1, MT1X, CHD7, INPPL1, PLIN3, DCAF12, CERS2, RNF114, DDIT4, MYH9, HELZ, SMN1, IFNGR1, GTF3C5, ABCA8, SSRP1, SAV1, ICAM2, VAT1, TRAM1, GYPC, TCFL5, ZBED1, PACSIN2, SNX27, ZFP91, DOCK1, CD59, REPIN1, CCP110, GRAMD1A, NPC1, ACTL6A, NENF, CTNNA1, DNAJB1, HCLS1, ELF1, APOD, EPB41L2, NCOA4, OGDH, TRIM26, PHACTR3, DSE, GOLGA1, LASP1, POU3F2, GIMAP4, MSN, E2F4, GALNT15, CRKL, APH1A, ZCCHC14, ROM1, FNBP1, SEC14L1, ITPKB, ENTR1, GOLGA7, TMEM43, TNIP2, DAAM2, ARHGEF7, PTGS1, MTMR3, MSRB3, HDAC1, CMTM3, CDK5RAP2, NFE2L1, PREX1, FA2H, AEBP1, DIAPH1, KCNJ2, CIC, DCAF10, DNM2, RBM22, H2AX, SP1, MOB3C, TP53INP1, IFNAR1, UCK1, PURA, RDX, RPS6KA2, PRKCH, NEO1, ZCCHC3, IQGAP1, ZSCAN21, MTF1, PLLP, CYBA, MBP, AATF, GIGYF2, LSS, HS1BP3, PLEKHH3, AP3B1, MVP, CLDND1, TXNDC5, TSPO, MYO9A, ASB6, EEF2K, EXOSC1, POLDIP3, NKX2-2, CHIC2, NAP1L1, ZEB2, DYSF, TPD52L3, SH3BP4, BEST1, TMX1, SGPL1, MAPK4, MYLIP, PPP4R1, KAT2B, ANXA5, PLCE1, ASXL2, RAB29, RIN2, ZBTB40, BTG1, POMT2, GHDC, COLGALT2, ZNF438, RAVER1, ZHX3, SUN2, TOB1, PCM1, GLE1, NUB1, IGSF11, THOC2, TNRC6B, DNAJB6, AXIN2, LCOR, CORO1B, LAMC1, KMT2A, CASC3, LAYN, PLOD2, STIP1, PDK4, TGM2, EFNA1, SF3B3, SASH1, ILK, VCAN, MTA2, SLCO4A1, ZFHX3, TPST2, WDR20, DERL2, KLF13, RIPK1, ACSL5, PHYHD1, MAP4K4, DDX17, ZFAND3, ATG4C, DFFA, CSK, SOX10, RNF130, ITSN1, FZD4, DPF2, CALD1, LRP10, PPP1CC, ZNF664, ANGPT2, LRP4, STAT5A, PLAGL2, LDLR, TEAD2, MTFR1L, PAPOLA, KANK2, ADGRF5, BCL6, CEP350, ST3GAL1, BFAR, KRTAP10-11, COBL, SEC61A1, SHMT1, TAF15, RHOU, HLA-E, AXIN1, ZNF35, SELENOP, PLPP1, GNS, NELFA, KLK6, CRK, SLTM, FOXO1, RBM23, ACER3, SEMA6A, RGMA, TXNIP, AGPAT3

Column: jad-75-jad200207-s002.xlsx-Suppl_Table_4-Unnamed_8
Caption: A list of 40 human AD-relevant microglial proteins (**Supplementary Table 1**)  Supplementary Tables  Click here for additional data file
Genes (508): NMT2, FGD1, RASGEF1C, FGF12, FRMPD2, TIMM17B, PSMD9, CYP26A1, GYPE, SLC37A1, PRKCG, TPM1, PSMC3, PPEF1, B3GNT6, NSD2, GPR68, RBM24, TSPOAP1, RRP7A, ZC3H8, CHAF1B, CYRIA, THYN1, GPI, FAR2, ENTPD6, DNAJC5, VRK1, BOLA1, RFC3, COL22A1, WASF1, MRPL28, HRK, UTP4, TTC9B, EPCAM, NNAT, BAIAP3, GLRA2, SORCS3, TCERG1L, CAMK2D, FARP2, STYK1, COCH, PRPF18, ENSA, CCDC74B, SNAPC5, ME1, EIF2S1, NPTXR, ETNK1, CCKBR, SUSD1, LRSAM1, PGAM1, ASPH, FBXL14, NPY5R, SYAP1, GRP, MKKS, UPRT, POLR3F, MLF1, MEIS3, OLA1, KCTD16, TMEM205, VPS25, TSPYL4, CENPF, C2CD2L, THY1, ANXA8, PHF14, FRG1, NETO1, KRT17, SIDT1, DPCD, MYB, ASAH1, MCAT, CRHBP, SLC1A6, SLIT1, GLMN, NEUROG2, NDUFA8, ABCA5, PLA2G12A, RBFOX2, SNX25, KCNIP4, OVOL2, ITPA, SST, ANKRA2, TBC1D22A, IL12RB2, EIF3C, GPRASP1, RPL41, PIN1, NDUFS8, KRR1, PLD3, ATP6V0E2, R3HDM2, BAIAP2L2, FBXO11, POLR3C, DNAJB14, TRAPPC2L, KYAT3, MSH2, CFAP263, RNFT2, REEP2, PRMT8, MAN1A1, CLTC, PCNX2, UBL7, ACOT4, NLRP2, AFG2B, PTGER4, TYRP1, HSPA14, CBLN1, PPIL6, RSPH1, PEX3, KCNV1, SLN, NPAS1, LAMB1, AQP11, WDHD1, PRSS2, EGR4, PDCD10, DNAL4, CRY2, GTF2H3, M6PR, GGH, IDS, SLC37A3, TLL2, TNNT1, UBR3, DNAJC10, ARMCX5, ME3, CLYBL, LIAS, FBXO4, ODF2L, FARSA, SCAPER, FIBP, WDR41, RTF1, FKBP3, METTL6, PHYH, RAD54L, SULT1A1, ACOT7, CNTN6, TLK1, ATP5MF, SQLE, OLFM1, DNAJC11, TCEAL6, PSMC5, KRABD5, ZNF593, TAFA1, HMGCLL1, KCNIP1, RFTN1, RPP40, RBM11, SLC39A3, BMP2K, CYP4X1, EBP, TH, SYCE1, PANK3, SYT12, HPCA, STX1A, CALY, SCN3B, DAW1, SPA17, HSPB3, ZNF354A, ZDHHC23, DDA1, DMXL2, HS6ST2, MAN1B1, RPL39L, KHDRBS1, WSB2, CSTF2, UTP11, KCNC2, EGR2, SEZ6, RASAL1, SEZ6L2, MYL5, ADCYAP1, CMTM1, KCNIP3, NBEAL1, PDK3, GABBR1, TOM1L2, RPUSD3, LRRC40, YWHAB, TRAF5, MOXD1, CELF5, LMTK2, BATF3, NDUFB4, FXYD7, KCNG1, RB1, MAP6, FOSB, LGALSL, CDH22, RNF111, OTUB1, MYH7, DRD5, ANKRD16, PTPRR, ZNF667, TWIST1, KLK7, GPR22, STEAP1, ERCC1, VWC2, NECTIN3, NUDT18, AP2S1, SHANK2, UTP18, DIRAS3, CDC42SE2, PCMT1, NECAB2, RAB3C, SNX29, SLC7A4, B9D1, CD2BP2, CCT6B, RIMBP2, DLGAP1, PRKAR1B, RPRML, CHCHD6, FLRT1, DHDH, GPR6, ARMC5, POLR2D, PDE1A, GPR88, PRPF19, DGKI, PKIB, THTPA, NRSN1, JPT1, MIF, SCAND1, CTXN1, RPS7, HRAS, RSPO3, TCF25, E2F3, LUZP2, TCEA2, EID3, ERO1A, B3GNT4, SLC67A1, KIF22, PLA2G7, CEP83, MRPL42, EIF2B3, LRRC7, CORT, NIPSNAP3A, EIF3K, PYDC1, LCN15, ABCC12, KCNQ3, IREB2, DNAJC19, STK32C, ZNF226, ZNHIT3, KCNB2, GALNT17, ATG7, PPIL1, LY6H, LCMT1, TFB2M, TIPE3, NOXA1, TCEAL8, RINT1, RASGRF1, KDELR3, RHBDD2, KIF20B, MANEAL, IMMP2L, ST3GAL2, PIAS2, ACTR1A, MYOZ3, GLIPR1, RPS15, DPYSL4, LRRC20, OLFM3, PPIH, HSF2BP, CACNA1F, PDZD7, DNAAF1, ARK2C, RFK, TMEM65, CREBZF, TMEM128, LRRC57, KCNF1, NTSR1, HBQ1, TRAPPC1, PTPRO, SENP5, HDAC9, NOCT, KCNK1, UBXN6, MSTO1, CBX6, BSCL2, TBC1D19, BPNT1, GNG3, HES4, KLHL1, CTDSPL2, PEX13, ANKRD6, BNIP1, CLIP3, ZNF425, ELOB, NDUFS3, MAP1LC3A, PRKCE, NEUROD6, HPCAL1, KLHDC4, HCFC2, MAL2, TTC9C, GUCY1B1, WIF1, SLC25A6, GAP43, ROBO2, TCEAL5, UROS, WDR54, NDUFC2, NKD2, DOP1B, SERPINF1, MLX, ARHGDIA, RAD51C, PNMA5, CRYM, EPHA5, NUDT14, CNIH3, DACH2, TKFC, IL13RA2, NSG2, CPNE5, LRFN2, TPD52, TBC1D8, DUSP4, GRIK2, KIF17, RASAL2, BBS7, LARGE1, DDX25, CBLN4, RPL37A, KCTD4, SSBP4, KCTD17, CACNB1, SLC25A15, SLC30A3, ZGPAT, SLBP, GNG4, HCFC1R1, NDUFB10, NEFL, GOLGA8A, TMEM117, AGGF1, STOML1, KCNMA1, SSTR1, YEATS4, ATL1, RCHY1, ADAMTS3, CAMKK1, SAMD14, SEC23A, GABARAPL1, EPHA3, LRRTM4, RIN1, BYSL, FBXO3, TMEM17, UHMK1, WNT10B, FCRLB, NDUFB1, PNMT, ETV5, EDF1, NDUFAB1, VGF, KCNAB1, UFC1, COPS7A, CLPSL2, SPRYD3, HARS1, GCNT1, SRSF12, GSR, HTR2C, GDA, RBP4, PLAAT1, CDH8, DNAH2, ARL9, CRH, SEPHS2, MAT2B, CCNB1, FBLN2, ST6GALNAC5, GALNTL5, GUCA1A, CDKN3, SYNGR1, HMGCS1, OCA2, CCDC43, HOMER2, UBQLN1, MAEL, SUV39H1, ATP5MC3, DNAJC12
